Paper: PMC11403967 (part 3 of 4)
Source: Rummagene, which extracts columns of genes from supplementary tables. Genes are given as human symbols even where the study used another organism, and not in the table's order.

Column: 13287_2024_3930_MOESM5_ESM.xlsx-1G-aBM-UCB_Overlap
Genes (35): ADGRG3, ANO10, AZGP1, CA1, CD177, DEFA4, F5, FABP4, FCGR3A, FOS, GP5, GSTT1, HLA-DMA, HLA-DPA1, ICAM3, LBP, LCN2, LIMD2, MPIG6B, MSRB3, NEGR1, PADI4, PGLYRP1, PRF1, PRKG2, PTX3, PZP, QSOX1, RABGGTA, S100A12, S100A4, SAR1B, STX6, TCN1, TXNIP

Column: 13287_2024_3930_MOESM5_ESM.xlsx-1G-FL-aBM_Overlap
Genes (33): ABCD4, ADD2, BLNK, BTF3, CCNB1, CD163L1, CD5L, CLCN4, COL6A2, CRABP1, FABP3, FOLR2, FOLR3, FOXRED1, GPT2, ITGAV, KDELR1, MAP3K2, MRPL39, NCOA1, NOS3, NPL, ORAI1, PCLAF, PRG3, RBP1, RRM2, SERPINA3, SLC38A7, TK1, TPX2, VSIG4, VWA7

Column: 13287_2024_3930_MOESM5_ESM.xlsx-1G-UCB_Unique
Genes (105): AGR2, AIF1L, ARHGAP26, ATG4C, BACH2, BSPRY, CARD19, CAV2, CCL5, CD22, CD3E, CD55, CDK18, CDSN, CEP57, CHIT1, CHSY1, CLEC2B, CRTC2, CXCR1, CYTH3, DAPK3, DUSP22, EIF4EBP1, ELAVL4, EMC6, FAM76A, FLT3, FMC1, FOXN3, FRY, GLIPR1, GLTP, GSDMA, GUF1, GZMA, H1-2, HLA-DMB, IDS, IFIH1, IKZF3, JADE2, KHNYN, KIAA1191, KRT3, KRT6A, LGALSL, LILRB3, LIN37, LMCD1, LPIN1, LYST, MCEMP1, MED10, MOCS3, MTMR6, MYOF, NEDD8, NEIL2, NEMP1, NFKBIB, NIN, NPM2, NUDT14, PABIR2, PLD4, POC5, PSTPIP1, REST, RNF7, S100A7, SH2D1A, SHPK, SLC30A5, SLCO1B3, SPINT1, SREK1IP1, SS18, STK38L, SUPT3H, TADA2B, TAGLN3, TARBP1, TBC1D24, TERF1, TMEM38B, TMEM40, TOX, TRAT1, TREX1, TRIM11, TRIM26, TRMT10A, TYK2, USP28, VEZT, VNN2, YDJC, ZC4H2, ZCCHC17, ZFHX3, ZNF3, ZNF593, ZNF865, ZNRF2

Column: 13287_2024_3930_MOESM5_ESM.xlsx-1G-FL_Unique
Genes (409): A1CF, AADAC, ABCA1, ABCB8, ABCC2, ABL1, ACAD11, ACOT8, ACSM2A, ADAM15, ADAM9, ADH4, AFG1L, AGMO, AGXT2, AKR1C1, AKR1D1, ALDH1L1, ALDH8A1, ALDOB, ALKBH7, AMFR, AMN, ANGPTL3, ANK3, APOC2, ARAP3, ARHGAP5, ARHGEF12, ARSL, ARVCF, ASGR1, ASGR2, ATAD3B, ATAD5, ATG16L1, ATP5IF1, ATP8B4, ATPAF2, ATRN, AXL, BACH1, BET1L, BHMT, BIRC5, BNIP3, C19orf53, C1GALT1, C1QB, C1orf35, C1orf53, C8A, CADM1, CASKIN2, CBS, CCDC137, CCDC61, CD276, CD46, CDC42BPB, CDCA3, CDCA5, CDCA8, CDH1, CENPF, CENPO, CERS4, CGAS, CGN, CGNL1, CHTF8, CHUK, CIP2A, CIT, CKAP2, CKB, CLDN1, CLEC11A, CLEC4M, CLPTM1, CNPY4, COL4A1, COL4A2, COQ6, CPN1, CRHBP, CRMP1, CROT, CRYBB1, CTSL, CUX1, CXADR, CYP19A1, CYP3A5, CYP4A11, CYP4F2, CYP8B1, DCAKD, DEGS1, DES, DHRS3, DIAPH3, DLGAP5, DMD, DMGDH, DNA2, DNAJC25, DSG2, DUS2, EAF1, EBF1, ECM1, EGFR, ENPP1, ENTPD5, EOGT, EPB41L5, EPCAM, EPHB4, ERCC6, ERP27, ETS1, EVA1B, EXOC3L4, F11, F7, FADS1, FAM114A1, FAM151A, FAR2, FARP1, FBXO28, FCN2, FHIP1B, FMO1, FTCD, FUOM, FXYD1, GAB2, GALC, GATA4, GCSAM, GEMIN8, GGCX, GGT5, GLS2, GLTPD2, GLYAT, GLYCTK, GM2A, GNAO1, GOLGA4, GPC3, GPC6, GPR107, GSK3B, GUK1, HAL, HAO1, HAUS3, HAUS8, HBM, HGD, HIC2, HNF4A, HOGA1, HSPBAP1, HTATIP2, IKBIP, IL33, INCENP, ING3, INPP5A, INSR, INTS12, IQGAP3, ITGA1, ITGB3BP, ITPR3, JUNB, KANK3, KANK4, KANSL2, KBTBD11, KBTBD2, KCNK6, KCTD15, KDM4A, KDM4C, KIF20B, KIF23, KLF1, KMO, KRT8, LAMP1, LARP4, LCMT2, LDHD, LIN28B, LIPC, LMF1, LMF2, LRRC1, LSM6, LTV1, MAD2L1BP, MAP3K5, MARCHF6, MASP1, MAU2, MED29, MEX3C, MGAT1, MGRN1, MID1IP1, MIGA1, MOCS1, MPDZ, MRM2, MRPL14, MRPL33, MRPL9, MRPS18C, MRPS28, MSR1, MSTO1, MT1F, MT1H, MTA3, MTIF3, MTTP, MYBL2, MYO5B, MYO6, MYO9A, NAA16, NAA38, NAT8, NBEA, NCAM1, NCAPG2, NDUFC1, NGFR, NOVA2, NRBF2, NUDT7, NUF2, NUSAP1, OIP5, OIT3, ORC6, OTC, PAH, PAK4, PALLD, PAQR9, PATZ1, PBLD, PCBD1, PCGF3, PDE2A, PDK1, PEG10, PEMT, PEX6, PIK3CA, PIPOX, PLCD1, PLD3, PLEKHA6, PLIN2, PLXNB1, POLR2J, POMGNT2, PON3, POSTN, PRKD3, PRMT3, PRMT7, PROCR, PRODH2, PSAT1, PTGDR2, PVALB, RAB11FIP1, RAB3IL1, RABL3, RACGAP1, RALGPS2, RAPH1, RBM47, RCN3, RDH10, RECK, REEP6, RETREG2, RHEX, RIPK2, RLIM, RMDN2, RNASEH1, RNF14, RNF5, ROBO2, RSPRY1, S100A10, SASS6, SCO1, SDC1, SDC2, SDC4, SDF4, SDHAF2, SEPTIN8, SERPINA5, SETD1B, SETD7, SETMAR, SH2D3C, SHKBP1, SIGLEC7, SIGMAR1, SKA1, SLC13A5, SLC15A3, SLC22A9, SLC25A36, SLC25A37, SLC25A42, SLC27A5, SLC29A3, SLC2A2, SLC2A9, SLC30A1, SLC35F6, SLC37A2, SLC38A4, SLC43A2, SLC75A1, SLCO1B1, SLCO2B1, SLX4, SMIM12, SMLR1, SMOX, SMPDL3A, SNRNP35, SNX29, SNX33, SOAT2, SPC25, SPDL1, SPPL2A, SPRYD7, STBD1, STEAP3, STX3, SUGCT, SULT1E1, SULT2A1, SVBP, SYN2, TADA3, TAF5L, TANGO6, TBC1D4, TCEA3, TDRD3, TEK, TFEB, THADA, THUMPD2, TIMM17A, TIPIN, TLE1, TMEM120A, TMEM223, TMEM50A, TMT1B, TMTC3, TMUB2, TRIM71, TRIOBP, TRMT2B, TSPAN6, TTPA, TXNDC9, UACA, UBAC1, UBE2G2, UBE2J2, UBE2S, UEVLD, UGT2B10, VIL1, VSNL1, XPNPEP2, XPO6, XYLB, YBEY, ZBTB14, ZBTB17, ZNF106, ZNF423, ZNF429, ZNF467, ZNF581, ZYG11B, ZZZ3

Column: 13287_2024_3930_MOESM5_ESM.xlsx-1G-aBM_Unique
Genes (10): ADIRF, APCS, C4BPA, HNMT, KPRP, MAP2K1, NAIP, PADI2, UBLCP1, WARS2

Column: 13287_2024_3930_MOESM5_ESM.xlsx-2B-FL_vs_UCB
Genes (733): AAMDC, ABAT, ABCB1, ABCB6, ABCD1, ABCF3, ABHD11, ABHD6, ABL2, ACAA2, ACOT2, ACOX2, ACOX3, ACP2, ACSF2, ACSL3, ACSM3, ACSS2, ACTBL2, ACTR1A, ADPRH, ADRM1, AFG3L2, AFP, AGAP2, AGMAT, AGT, AGTRAP, AHNAK, AIMP2, AK3, ALCAM, ALDH1A1, ALDH3A2, ALDH5A1, ALG2, ALG5, ALG9, ALOX12, AMBP, AMT, ANKRD44, ANKZF1, ANXA3, ANXA6, AP2A2, APOBEC3G, APP, ARG1, ARHGAP22, ARMCX3, ASNS, ATG7, ATP11C, ATP1A1, ATP2A2, ATP2B1, ATP2B3, ATP5F1A, ATP5PD, ATP5PO, ATP6V0A1, ATP6V0A2, ATP6V1B2, ATP6V1G1, AUP1, B3GAT3, B4GALT7, BACC1, BAG2, BAIAP2, BCAM, BCAP31, BCKDHB, BCKDK, BDH1, BDH2, BIRC6, BLVRA, BLVRB, BMI1, BPHL, BROX, C1QBP, C1QC, CA2, CAAP1, CANX, CARMIL2, CASK, CASP10, CBR1, CBR4, CCDC102A, CCDC158, CCDC32, CCDC51, CCDC9, CD14, CD200, CD2BP2, CD48, CD59, CD81, CD84, CDAN1, CDC23, CDC42SE2, CDC45, CDCA2, CDCA7, CDK5RAP1, CENPH, CENPN, CEP44, CERS2, CGGBP1, CHAF1A, CHCHD4, CHCHD6, CHD3, CHEK1, CIAO1, CLASP2, CLEC12A, CNOT12, CNPY2, COA7, COL1A2, COL2A1, COL6A3, COLGALT1, COPB1, COQ3, COQ5, COTL1, COX7A1, CPQ, CPS1, CPT2, CRYZ, CSRP1, CTDSPL, CTSB, CTSD, CTSH, CTSZ, CUEDC2, CUTC, CWC15, CYB5R1, CYP7B1, CYRIA, D2HGDH, DAB2, DACH1, DAP, DDA1, DDAH2, DDRGK1, DDX21, DDX24, DDX28, DDX3X, DDX52, DHCR24, DHX29, DICER1, DIP2B, DLG3, DLST, DMAC1, DMAC2, DNAJC1, DNAJC8, DNMT3B, DOCK5, DOCK7, DYNLT1, DYRK1A, ECE1, ECHDC1, ECHDC2, ECHDC3, EEPD1, EHBP1, EHD2, EHD3, EIF2A, EIF2B2, EIF4B, EIF4E2, EIF4G1, ELF2, ELOB, ELOC, EMD, ENG, EPB41L3, EPC1, EPHX1, EPN1, ERAL1, ERCC6L, ERGIC1, ERGIC2, ERGIC3, ERO1B, ERP44, ESD, ETFB, ETFDH, FAHD1, FAM111A, FAM162A, FAM20B, FASTKD1, FBXO10, FCHO1, FDX2, FDXR, FERMT2, FGG, FH, FIGNL1, FKBP11, FKBP8, FMO5, FNBP1L, FTL, FYCO1, G3BP1, G3BP2, GAMT, GANAB, GATC, GATM, GBP1, GCSH, GFM1, GFPT1, GGA1, GGH, GGT1, GLIPR2, GLUL, GNA15, GNB4, GNPAT, GOLGA5, GOLGB1, GOLT1B, GORAB, GORASP2, GPATCH4, GPX1, GRB10, GRHPR, GRSF1, GTSF1, HADHA, HAUS1, HAUS6, HAX1, HBE1, HBZ, HCFC1, HDDC3, HDGF, HDGFL3, HDHD2, HDLBP, HEATR3, HEBP1, HIF1AN, HIGD2A, HK1, HLA-DRB4, HMGCS2, HMOX1, HNRNPF, HOPX, HSD17B12, HSDL1, HSPA14, HVCN1, HYCC1, IBA57, ICAM1, IDH1, IFI16, IGF2BP1, IGF2BP3, IGSF1, IKBKG, ING1, IQGAP2, IRAK3, ISCA1, ISCU, ISG15, ITGA4, ITGB1, JUP, KDM6A, KIAA1217, KIAA2013, KIF2C, KIF5B, KIFBP, KLC4, KMT5C, KPNA3, KPNA6, KRT18, KRT4, LBR, LCLAT1, LENG1, LGMN, LIG1, LILRB5, LIMS1, LIN7C, LMNA, LONP1, LONP2, LPCAT1, LPCAT4, LRPAP1, LSG1, LTA4H, LTN1, LUC7L, LY75, LYRM7, LYZ, MACROH2A1, MAL2, MAOA, MAP4K1, MAP4K4, MAPK8, MAT1A, MCAT, MCFD2, MDFIC, ME1, ME3, MED24, METTL1, METTL14, MFN1, MFN2, MGME1, MIA2, MINPP1, MKLN1, MLYCD, MMAA, MMRN2, MND1, MNDA, MRPL15, MRPL19, MRPL20, MRPL21, MRPL22, MRPL27, MRPL28, MRPL32, MRPL37, MRPL4, MRPL40, MRPL42, MRPL49, MRPL55, MRPS12, MRPS14, MRPS16, MRPS18A, MRPS18B, MRPS23, MRPS24, MRPS27, MRPS31, MRPS35, MRPS7, MSI2, MSMO1, MSRB2, MT-CO2, MT-CO3, MT-ND5, MTG2, MTHFD1L, MTPAP, MTX2, MTX3, MUTYH, MX1, MYL4, N4BP2, NACA2, NAGLU, NBAS, NCAPD3, NCBP2AS2, NCBP3, NCLN, NCOA3, NDUFA11, NDUFAB1, NDUFB6, NDUFC2, NDUFS2, NDUFS6, NDUFS8, NEK6, NES, NFS1, NIBAN1, NKAP, NLN, NMNAT1, NMNAT3, NOL11, NOL4L, NOM1, NOP16, NOP53, NOSIP, NPR3, NSDHL, NSMCE3, NT5E, NUB1, NUBP1, NUDCD2, NUDT6, NUDT9, NUFIP1, OARD1, OBSCN, OCIAD1, OGFOD1, OGFOD3, ORMDL2, ORMDL3, OSBPL11, OSTF1, OVCA2, OXSM, P2RX1, P2RX4, P4HA1, PABPC1, PABPC1L2B, PABPC4, PACC1, PACSIN3, PAFAH1B3, PALS2, PC, PCCB, PCYOX1L, PDHB, PDHX, PDP1, PECR, PES1, PFKFB3, PHB1, PHYH, PIEZO1, PIK3AP1, PIK3C3, PINX1, PIP5K1C, PIR, PKP2, PLA2G15, PLCB3, PLGRKT, PLXNC1, PMPCA, PMPCB, PNKD, POFUT1, POFUT2, POGLUT3, POLA2, POLE, POLE2, POLL, PON2, POR, PPIF, PPIG, PPOX, PQBP1, PRDM10, PRDX5, PRIM2, PRKCB, PRKCH, PRKCSH, PROM1, PRORP, PRR5, PRRC2B, PSEN1, PSMC1, PSMD6, PSMG1, PTGES2, PTGIS, PTPN18, PTPN7, PTRHD1, PUS1, PXDN, PXK, PYCR2, PYGM, R3HCC1L, RAB12, RAB17, RAB34, RAB35, RAB37, RAD50, RAD51AP1, RAD54L2, RARS2, RBM12B, RBM34, RBM4, RCN2, RDH11, REEP5, REL, RER1, RERE, RETREG3, RFC2, RHOT2, RIF1, RIN3, RIOK1, RMDN3, RNF121, RNF170, RNF220, ROMO1, RPL10A, RPL13A, RPL15, RPL4, RPL7, RPN1, RPS15, RPS17, RPS19, RPS29, RRP12, RRP36, RTN4IP1, RXRA, SAMHD1, SCAMP1, SCAMP3, SCAMP4, SCLY, SCO2, SCPEP1, SDHA, SDR39U1, SEC16A, SEC24A, SEC61A1, SEC61B, SEC61G, SEC62, SEL1L, SELENBP1, SELENOF, SELENOO, SEPTIN5, SERPING1, SH3BGRL2, SH3GL1, SHOC2, SLBP, SLC12A7, SLC1A4, SLC25A10, SLC25A17, SLC25A6, SLC27A2, SLC27A3, SLC27A4, SLC29A1, SLC33A1, SLC35B2, SLC35D1, SLC39A11, SLC39A14, SLC43A1, SLC9A6, SLC9A9, SMARCA2, SNTB1, SNX17, SNX18, SNX8, SORT1, SPG7, SPNS1, SPOUT1, SQLE, SRGAP2, SRPK1, SRPRB, SRSF5, SSH3, SSNA1, SSR3, STAB2, STAMBPL1, STAU2, STING1, STRAP, STX12, STX18, SULT1A1, SULT2B1, SUOX, SURF6, SYAP1, SZRD1, TAB2, TACO1, TAF7, TAF9, TATDN3, TBC1D10B, TBC1D22A, TBC1D2B, TCF25, TDRKH, TECR, TES, TESC, TEX264, TFB1M, TGM2, THEM6, THOC7, TIGAR, TIMCC, TIMM10B, TIMM29, TIMM50, TM9SF3, TMED2, TMED4, TMEM11, TMEM126A, TMEM161A, TMEM192, TMEM209, TMEM214, TMEM256, TMEM41B, TMEM43, TMIGD2, TNIP1, TOMM40, TONSL, TOR1A, TOR1AIP2, TP53I3, TPCN1, TRAF3IP3, TRAF5, TRAM1, TRIM13, TRIM68, TRMT10C, TRMT2A, TSC2, TSFM, TSTD1, TUBB3, TUFM, TWF1, TXN, TXNRD2, UAP1L1, UBAC2, UBAP2, UBAP2L, UBR2, UFL1, UFSP2, UGT2B4, UQCR10, USP10, USP16, UTP18, VAV2, VDAC1, VNN1, VPS37A, VRK2, VSIR, VTI1A, VWA8, WDR41, WDR7, WRAP53, XPNPEP3, YBX1, YME1L1, YTHDC2, ZC3HAV1, ZEB2, ZFP36L2, ZFYVE16, ZNF444, ZNHIT6, ZNRD2

Column: 13287_2024_3930_MOESM5_ESM.xlsx-2B-FL_vs_aBM
Genes (222): ABCC1, ACSS1, ACTL6A, ADPRS, AGO1, AHCYL2, ALOX5, AMPD2, AMPD3, ANXA11, AP3B1, API5, ARF3, ARHGAP1, ARHGAP25, ARID2, ARID4A, ARRB1, ARSD, ATF7, ATP8A1, AZU1, B3GLCT, BAD, BLMH, C12orf57, C1orf50, CAMP, CAPN2, CAVIN1, CDKN2AIP, CDS2, CEACAM8, CFHR2, CLC, CLCN4, CLIC1, CLU, CMTM5, COPS4, CORO1A, CRNKL1, CRTAP, CRTC1, CTSG, CUL4B, CYBA, CYP3A7, DCAF1, DCTN1, DDX10, DDX23, DDX27, DDX42, DEK, DFFA, DNAJB1, DOCK2, DPM3, DPP7, DRAP1, DTX3L, EIF1B, EIF3E, EIF6, ELANE, ELOVL5, ERAP2, ERO1A, ESF1, EXOC6, EXOC7, EXOSC9, F13A1, FAAH, FAM120A, FERMT3, FGD3, FKBP3, FMNL1, FRMPD3, GALK2, GBP4, GC, GCA, GPD2, GTF2E1, GUSB, GYS1, H4C16, HDAC3, HDGFL2, HMOX2, HPS6, HSF1, HSP90AA1, IFITM1, IKBKB, ITGAM, ITIH4, LARS1, LCP1, LGALS9, LMNB2, LRCH4, LRRFIP1, LTF, LYPLA1, MBD2, MCM3AP, MEPCE, MOB3A, MTA1, MTMR3, NAE1, NCBP1, NHERF1, NIPSNAP3A, NOL6, NR2C2AP, NSD2, NUDT19, NUP43, NUP54, OLFM4, ORAI1, OSBPL1A, PAFAH1B1, PAK1, PANK2, PBDC1, PBXIP1, PDAP1, PDCD6, PEBP1, POLR1A, POLR2G, PPIA, PPM1A, PPP2R5A, PPWD1, PRDX6, PRPSAP2, PRSS3, PSMA1, PSMD12, PSME1, PTGS1, PTMA, PWP2, QRICH1, QTRT2, RAC2, RANBP10, RASA1, RBPJ, RBPMS, RFX1, RHOA, RIOX2, RNF20, RNGTT, ROCK2, RPL11, RPL21, SAFB2, SAMD4B, SART1, SEPTIN6, SERPINI1, SETD1A, SIN3A, SKIC3, SLC25A12, SLC30A6, SMARCE1, SNRPD1, SNX12, SPEN, SPIN1, SRRT, SRSF3, SSU72, STAT3, STAT5A, STK17B, STOM, STRBP, SYNE1, SYPL1, TAF5, TBC1D1, TBC1D5, TBCC, TCAF1, TCP11L1, THRAP3, TRMT112, TSPYL5, TTC9C, TWNK, U2AF1, U2SURP, UBE2I, UBE2L6, UBE2M, UBL5, UBR1, UIMC1, USP7, USP9X, VIM, VIRMA, VPS26B, VPS33A, WASHC4, WDR44, WRN, XAB2, XPC, YWHAZ, ZNF787

Column: 13287_2024_3930_MOESM5_ESM.xlsx-2B-UCB_vs_aBM
Genes (344): ABCB7, ACADS, ACAT2, ACSL4, ACTG1, ACYP1, ADAM17, ADSS2, AGFG1, AHSA1, AKT1, ALAD, ALDH16A1, ANP32A, ANP32B, ANPEP, AP2A1, AP2M1, APBB1IP, APOA1, APOE, ARAF, ARAP1, ARCN1, ARF5, ARHGDIA, ARL3, ARPC1A, ATG3, ATG4B, ATOX1, ATP13A1, ATP1B3, ATP6V0C, ATP6V0D1, ATP6V1E1, ATP6V1H, BAG6, BOLA2B, BRCC3, BRD8, BTK, BZW2, CAB39, CAST, CBX8, CCDC22, CCDC25, CCT3, CCT5, CCT6A, CCT8, CCZ1B, CD163, CEP170, CEP20, CEP41, CEP43, CHMP4A, CIB1, CIRBP, CLN5, CLTC, CNN3, CNOT2, COL21A1, COPB2, COPG1, COPS3, COPS8, COX5A, CS, CSDE1, CTPS1, CTR9, CUL2, CWC22, CWF19L1, DCTN4, DDI2, DDOST, DDX39A, DDX5, DDX51, DEFA4, DHRS7, DHX30, DIS3L2, DNAH8, DNAJC7, DNM2, DRG2, DUT, DYNC1I2, DYNC1LI1, EEF1D, EFHD2, EHD4, EIF1, EIF2AK4, EIF2B1, EIF3F, EIF3G, EIF3L, EIF4A1, EIF5A, ELMO2, ELP1, EMC2, EMC3, EMILIN1, EML2, ENSA, EPG5, F2, FAM91A1, FCER1G, FKBP15, FOXP1, FRMD3, FXN, GAA, GAK, GALNT2, GALNT7, GALT, GARS1, GART, GDI2, GGCT, GIMAP1, GINS3, GIT1, GMPPB, GNAI3, GNB1, GOLGA2, GPAA1, GPX4, GRWD1, GSDMD, GSS, GTPBP4, H1-10, H1-5, HADH, HBD, HDAC2, HEXD, HK3, HLA-DQB1, HLA-DRB3, HMGB3, HPRT1, HSPA2, HSPB1, HSPH1, IDI1, IGLL5, INF2, INPP5F, IPO7, IQGAP1, IRAG2, IRF3, IRF8, ITSN2, KLF13, KRAS, LAT2, LDHB, LGALS1, LILRB2, LMAN2, LRCH1, MBLAC2, MDH1, MECR, MIDEAS, MIF, MIMS1, MLH1, MRPL11, MRPL41, MRPL58, MSN, MTA2, MTFR1L, MTOR, MTSS1, MYO1F, MYO9B, NAPA, NBEAL2, NCAPH2, NCF4, NCKAP1L, NDRG1, NDUFAF3, NHLRC2, NIP7, NLE1, NMT1, NOP14, NRDC, NRM, NSF, NT5C, NUCB2, NUCKS1, NUDT1, NUP107, NUP42, OGT, PBX1, PEPD, PHGDH, PITPNB, PLCB2, PLPBP, PM20D2, PMF1, POLD1, PPFIA1, PPM1B, PPM1G, PPP4C, PPP5C, PPT1, PRDX3, PRG2, PRKAG1, PRKG2, PSAP, PSMA7, PSMC4, PSMC6, PSMD11, PSMD13, PSMD7, PSME3, PTGR1, PTPN12, PUM1, PYCR3, PYGL, RAB5C, RAB7A, RAD23B, RANBP9, RANGRF, RBM27, RBM39, RBM42, RBM7, RCOR3, RDH14, RFC5, RIPK1, RNF114, RNH1, RPL18, RPL22, RPL27A, RPL30, RPL37A, RPLP2, RPS15A, RPS18, RPS26, RPS6, RPS6KA4, RPSA, RTF1, RTN4, RUFY1, RUSF1, SAMM50, SAR1B, SCAF1, SCARB2, SDF2L1, SEC23B, SERPINF1, SF3B4, SGTA, SH3BP1, SH3KBP1, SHTN1, SLC25A11, SLK, SMPDL3B, SNAPIN, SRSF11, STAMBP, STAT2, STK11IP, STK26, STMN1, STUB1, SUDS3, SUMF1, TCF12, TCP1, THG1L, THUMPD1, TIMM8B, TJP2, TMEM109, TMEM205, TMX1, TOLLIP, TPT1, TRIM25, TRMT1, TRNT1, TRUB1, TUBA1C, TUBB, TUT7, TWF2, TXNL4A, TXNRD1, UBE2B, UBE2J1, UBE4A, UBE4B, UNG, UPF1, USP48, VAMP8, VAPB, VCPIP1, VPS13A, VPS29, VPS35L, WDFY1, WDR11, XPO4, YWHAQ, ZBTB16, ZKSCAN4, ZNF346, ZNF592

Column: 13287_2024_3930_MOESM5_ESM.xlsx-2B-FL_vs_UCB_FL_vs_aBM
Genes (351): AAAS, ABCB10, ABCD3, ABHD14B, ABLIM1, ACAA1, ACADM, ACADSB, ACAP1, ACAT1, ACO2, ACTR5, ADA2, AGK, AGPS, AIFM1, AK4, AKAP1, ALDH1B1, ALDH4A1, ALDH6A1, ALDH7A1, ALDOC, ANAPC16, ANXA4, ARFGAP1, ARFRP1, ARID1B, ASPH, ATL2, ATM, ATP1B1, ATP2A3, ATP5F1B, ATP6AP1, BCKDHA, BIN2, C16orf54, C19orf25, C8orf82, CA5B, CALU, CAPG, CCDC50, CDC27, CDK6, CISD1, CKAP4, CLDN5, CLPP, CMBL, CNIH4, COIL, COX20, COX6A1, COX7A2, CPOX, CTNNA1, CTNNB1, CTNND1, CTSA, CYB5A, CYFIP2, CYP20A1, CYP51A1, DBT, DCPS, DDX20, DDX47, DECR1, DGAT1, DGKA, DHCR7, DNAJA3, DOCK11, DOCK8, DPYD, EBP, ECI2, EEA1, EHHADH, EIF4EBP2, EIF4H, ELAVL1, ELMO1, ENO1, ENO2, EPHX2, ESAM, ESYT2, ETFA, FADS2, FAM169A, FANCD2, FASN, FASTKD2, FCGRT, FDFT1, FECH, FKBP10, FKBP2, FNDC3A, FNTB, FPGS, GBE1, GBP2, GEMIN7, GFM2, GIMAP2, GLA, GLB1, GLOD4, GLS, GLUD1, GMFG, GNL3L, GOT2, GSPT2, GSTM2, GSTP1, GSTZ1, GUCY1A1, GUCY1B1, H1-1, H3-7, HACD3, HACL1, HACL2, HEBP2, HIBADH, HIBCH, HINT2, HMGCL, HMGN5, HP1BP3, HPDL, HSD17B11, HSPA1A, HSPA1L, HSPA9, HSPD1, HSPE1, HYI, HYOU1, IAH1, IER3IP1, IL16, INPP4B, INPPL1, IRGQ, ITGB2, ITPR1, KCNAB2, KGD4, KIAA1143, KRTCAP2, LAMC1, LETM1, LRBA, LRP1, LRPPRC, LRRC59, LSM2, LSS, MAPK14, MARCKS, MAVS, MBOAT7, MCCC2, MEAK7, MECP2, MED8, MESD, METTL15, MGST3, MPST, MRPL1, MRPL10, MRPL12, MRPL2, MRPL38, MRPS2, MRPS21, MRPS6, MRPS9, MRRF, MT-ATP8, MT-ND1, MT-ND3, MT1G, MTARC1, MTHFS, MTX1, MYH10, MYO1C, MYO1G, MZB1, NAP1L1, NAPG, NCALD, NCOA7, NDRG2, NDUFA12, NDUFA13, NDUFA5, NDUFA6, NDUFA7, NDUFA8, NDUFB5, NDUFB9, NDUFS1, NDUFS4, NDUFV1, NDUFV2, NFU1, NHEJ1, NIPSNAP1, NOMO3, NPC1, NPTN, NTMT1, NUP50, NVL, OGDH, PARL, PAXX, PCIF1, PCK2, PDF, PDIA3, PDIA5, PECAM1, PEF1, PEX14, PGM2, PGRMC1, PHB2, PIGT, PIP4K2A, PITRM1, PLG, PLIN3, PLP2, PML, PPP1R7, PPP1R9B, PRXL2A, PSMB5, PTER, PTMS, PTPA, PTPN6, PTPRC, PTRH2, PTTG1IP, PYCARD, RAP1GAP2, RCC1L, RETSAT, RFX5, RIDA, RIGI, RO60, RP2, RPL10, RPL13, RPL17, RPL19, RPL23, RPL24, RPL26, RPL34, RPLP0, RPLP1, RPUSD3, RRBP1, RRP1B, RRP8, RSU1, SAMD9, SARS2, SCRN1, SCRN2, SEPTIN1, SERPINB9, SERPINH1, SETD5, SH3GLB2, SHANK3, SHC1, SLC12A2, SLC16A1, SLC25A20, SLC25A5, SLC5A6, SMIM1, SMN2, SMPD4, SNAP29, SOD1, SPATA20, SPRYD4, SRGN, SRI, SRP68, SRRM2, SSBP1, STOML2, SUCLG1, SUMF2, SUN2, SYNE3, TAGLN2, TALDO1, TAOK3, TAPBP, TARDBP, TCEAL1, THNSL1, TIMM17B, TIMM23, TIMMDC1, TKT, TMCO1, TMED7, TMEM69, TMEM97, TMPO, TMT1A, TOMM22, TOMM7, TOMM70, TPI1, TRA2A, TRAPPC4, TRPT1, TSC22D4, TSLIG3B, TXNDC15, UBE2V2, UCHL3, UNC93B1, UQCRC1, UQCRC2, UQCRQ, UTP14A, VAMP3, VAPA, VWF, YARS2, YY1

Column: 13287_2024_3930_MOESM5_ESM.xlsx-2B-FL_vs_UCB_UCB_vs_aBM
Genes (213): AASDHPPT, ABHD16A, ACAD9, ACADVL, ACOX1, ACSL1, ADAM10, ADI1, AIF1, AIMP1, AKAP12, ALDH18A1, ARB2A, ARSB, ATAD2, ATP5PB, ATP5PF, ATP6V1A, ATXN2, BAZ1A, BRAT1, BSG, BTF3L4, C2orf72, CALR, CARHSP1, CAT, CCDC134, CCDC88A, CCM2, CD180, CD38, CDK1, CHAF1B, CLCC1, CLPB, CLPX, CLUH, CMPK1, CNOT7, CNP, CNPY3, COL1A1, COL6A1, COMT, COPE, COX17, COX6B1, CRAT, CYGB, DAP3, DCXR, DECR2, DHFR, DHODH, DNAJB11, DNAJC2, DNAJC3, DNMT1, DPM1, EARS2, EDEM3, EHBP1L1, EIF3K, ENOSF1, EPB41L2, ERP29, FASTKD4, FBP1, FCHO2, FN1, GCC2, GCHFR, GGA2, GLG1, GLRX5, GRPEL1, GSTK1, GSTM3, HADHB, HAGH, HEMGN, HEXIM1, HSP90B1, HSPA5, HSPG2, IDE, IMPDH2, IPO4, IPO8, ITGA5, JPT1, KIF22, KIF4A, KIFC1, KNG1, KPNA1, L3HYPDH, LACTB2, LARP4B, LGALS3BP, LIMA1, LMAN1, MANF, MGST1, MIA3, MKI67, MLEC, MRC1, MRPL23, MRPL44, MRPL45, MRPS10, MRPS22, MRPS25, MRPS30, MRPS5, MTCH2, MTHFD2, NADK2, NCAPD2, NCAPG, NCEH1, NDUFB4, NDUFS7, NENF, NUCB1, NUP58, OAT, ODR4, OMA1, P3H1, P4HB, PAG1, PALM2AKAP2, PCM1, PDE12, PGM3, PHKB, PICALM, PLBD2, PLOD1, POLA1, PPIB, PRDX4, PTCD3, PUM2, RAB10, RAB18, RAB32, RAB8A, RAP2B, RB1, RB1CC1, RMDN1, RNF126, RPL28, RPN2, RPS12, RPS3A, RPS4Y1, RPS6KA1, SCCPDH, SCP2, SDHB, SEC24D, SERPINA1, SHMT2, SLC1A5, SLC3A2, SLIRP, SMC4, SNU13, SNX5, SNX6, SP140, SPC24, SQSTM1, SSR1, SSR4, STAB1, STT3A, STX8, TBL2, TDP2, TF, TFRC, TGOLN2, TIMELESS, TIMM44, TM9SF4, TMED9, TMEM106B, TMEM165, TMEM259, TOP2A, TRAP1, TSR1, TTR, TXNDC5, UBE2C, UBE2T, UHRF1, UMPS, USF2, VPS41, WDHD1, WFS1, YRDC, ZNF687, ZNF706, ZSCAN5B, ZW10

Column: 13287_2024_3930_MOESM5_ESM.xlsx-2B-FL_vs_aBM_UCB_vs_aBM
Genes (376): A2M, ABI1, ACBD3, ACO1, ACOT7, ACTB, ACTN1, ACTN2, ACTR1B, ACTR2, ACTR3, ADISSP, ADK, AHCY, AHCYL1, AKR1C3, AKR7A2, ALB, ALG10, ALKBH5, ANKRD13A, AP1M1, AP2B1, APEH, APPL1, ARHGAP45, ARHGAP6, ARHGEF7, ARL6IP4, ARL8B, ARPC1B, ARPC2, ARPC3, ARPC4, ASAH1, ASCC2, ATG5, ATL3, ATP6V1F, BABAM1, BANF1, BCAS2, BLOC1S6, BTAF1, BUB3, C3, C9, CALM1, CAMK2G, CAP1, CAPN1, CAPNS1, CASP8, CCDC43, CCT4, CD300A, CD82, CD99, CDC42, CELF1, CFI, CHORDC1, CLGN, CLIP1, CMTR1, CNOT10, COPS5, COQ8A, CORO1C, CP, CPT1A, CRYBG1, CRYZL1, CST7, CSTB, CSTF1, DARS1, DCAF8, DCK, DCTD, DCTN3, DCTN5, DENND4C, DERA, DERL1, DMAP1, DNAJA1, DNAJC9, DNASE2, DNTT, DTYMK, EDC3, EEF1E1, EIF2B3, EIF2S1, EIF2S3, EIF3C, EIF3D, EIF3H, EIF3M, EIF4A3, EIF4G3, EMC8, EPS15, ERH, ETF1, EXOC3, EXOC4, EXOC5, EXOSC3, F12, FABP5, FADD, FAH, FANCI, FKBP5, FLII, FN3KRP, FNTA, FYB1, GABARAPL2, GALE, GAPDH, GAPVD1, GAR1, GAS7, GBA1, GDPD1, GFI1B, GFUS, GHITM, GLO1, GMPPA, GNAS, GNG7, GPI, GRB2, GRK2, GSN, GSR, H1-4, H2BC12, HAAO, HARS1, HDDC2, HECTD3, HEXA, HLA-DRA, HLA-DRB1, HLA-DRB5, HM13, HMCES, HMG20A, HNRNPA0, HPX, HSPA4L, HSPBP1, IDH3A, IFI35, IGBP1, IGF2BP2, IGF2R, IGLL1, IGSF9B, IMPDH1, INTS6, IQSEC1, IRAK4, IVD, KAT2B, KAT7, KMT2E, LANCL1, LAPTM5, LCP2, LEFTY2, LMBRD1, LPXN, LYL1, LZIC, LZTFL1, MAN2B1, MAT2B, MCM6, MCU, MEAF6, MED30, MEF2D, METAP1D, METAP2, METTL13, MME, MPO, MPP1, MTPN, MVP, MYCBP, MYG1, NAA15, NAA50, NAXD, NCOA6, NME2, NMT2, NUDC, NUP160, OAS3, OXR1, PAPSS1, PARN, PARVG, PCNA, PDCD5, PDK2, PDXP, PFDN6, PGAM1, PGAM5, PGM1, PIK3CD, PITHD1, PKM, PLEK, PLEKHA1, PLEKHA2, PLXDC2, PLXNB2, PMVK, PNP, POLD2, POLD3, POTEJ, PPARD, PPFIBP1, PPIH, PPIL3, PPME1, PPP1R18, PPP2R2A, PPP2R5E, PPP4R2, PRMT5, PRPF38A, PRPF6, PRPS1, PRPS2, PRPSAP1, PRRC1, PRSS1, PSMA4, PSMA6, PSMB10, PSMB3, PSMC2, PSMD10, PSMD8, PTGES3, PTPN1, PTPRE, RAB14, RAB1B, RAB21, RAB4A, RABEP1, RAN, RANGAP1, RAP1A, RAP1GDS1, RBM8A, RCSD1, RFT1, RIC8A, RIMOC1, RMC1, RNASEH2B, RNPEP, ROCK1, RPA3, RPL23A, RPL32, RPS20, RPS21, RPS4X, RPS7, RRM2B, SAR1A, SATB1, SDAD1, SEC23IP, SERPINB10, SERPINB8, SH3BGRL3, SIPA1L1, SKAP2, SKP1, SLC30A7, SLC9A7, SMAD1, SMAP2, SMC2, SMG8, SMG9, SMS, SMU1, SNCA, SNRNP40, SNX1, SOAT1, SOD2, SPATA16, SPATA31H1, SPG21, SQOR, SRM, SRP54, SRPK2, SRPRA, STK4, STXBP3, SYNJ2BP, TAF6, TBC1D15, TBCA, TBXAS1, THUMPD3, TKFC, TMPPE, TMSB4X, TOP2B, TPD52, TRA2B, TRAPPC10, TRIM21, TRIM28, TSG101, TSLIG2, TSN, TUBA3C, TUBG1, TXNDC12, UBA3, UBA7, UBE2K, UBE2N, UBE2Z, UBE3A, UBL4A, UFD1, UGP2, UNC45A, UPF2, URI1, USP15, USP3, VAMP7, VIPAS39, VPS13C, VPS28, VRK1, WBP2, WDR18, WDR6, WDR70, WDR77, WNK1, WNK3, YARS1, YTHDF1, YWHAB, YWHAH, ZBTB1, ZBTB35, ZFTRAF1, ZMYM4, ZMYND8, ZNF830

Column: 13287_2024_3930_MOESM5_ESM.xlsx-2B-FL_vs_UCB_FL_vs_aBM_UCB_vs_aBM
Genes (56): ALDH2, ANXA1, CBR3, CCDC47, COX7A2L, CYBRD1, ECH1, EML3, ENDOG, EPDR1, FHL1, GCDH, GDI1, HLA-A, HLA-B, HMGCS1, HSD17B4, HSDL2, KPNA2, LNPEP, LRRFIP2, M6PR, MAGED2, MAP7, MMUT, NCK1, NDUFAF2, NDUFB8, PDIA4, PDIA6, PFN1, PHYKPL, PRAF2, PRKCD, PSMB2, PSMB8, PSMB9, PYCR1, RFC4, RRM1, SEC11C, SEC63, SGPL1, SH3BGRL, SLC25A13, SLC25A3, SLC37A4, SLC7A5, SPECC1, SUB1, TAP1, TRIM22, TST, TYMS, UHRF2, VTN

Column: 13287_2024_3930_MOESM5_ESM.xlsx-S4A-FL_vs_UCB
Genes (816): AASDHPPT, ABAT, ABCB6, ABCD1, ABCF3, ABHD11, ABHD16A, ABHD6, ABL2, ACAA2, ACAD9, ACADVL, ACOT2, ACOX1, ACOX2, ACOX3, ACP2, ACSF2, ACSL1, ACSL3, ACSM3, ACSS2, ACTBL2, ACTR1A, ADAM10, ADI1, ADRM1, AFG3L2, AFP, AGMAT, AGT, AGTRAP, AIF1, AIMP1, AIMP2, AK3, AKAP12, ALCAM, ALDH18A1, ALDH3A2, ALDH5A1, ALG2, ALG5, ALG9, AMBP, AMT, ANKZF1, AP2A2, ARMCX3, ARSB, ASNS, ATAD2, ATG7, ATP11C, ATP1A1, ATP2A2, ATP2B1, ATP2B3, ATP5F1A, ATP5PB, ATP5PD, ATP5PF, ATP5PO, ATP6V0A1, ATP6V0A2, ATP6V1A, ATP6V1B2, ATP6V1G1, ATXN2, AUP1, B3GAT3, B4GALT7, BAG2, BAIAP2, BAZ1A, BCAM, BCAP31, BCKDHB, BCKDK, BDH1, BIRC6, BLVRB, BPHL, BRAT1, BROX, BSG, BTF3L4, C1QBP, C1QC, C2orf72, CA2, CAAP1, CALR, CANX, CARHSP1, CASK, CAT, CBR4, CCDC134, CCDC32, CCDC51, CCDC88A, CCDC9, CCM2, CD14, CD180, CD2BP2, CD38, CD59, CD81, CD84, CDAN1, CDC23, CDC42SE2, CDC45, CDCA2, CDCA7, CDK1, CDK5RAP1, CENPH, CENPN, CEP44, CERS2, CHAF1A, CHAF1B, CHCHD4, CHCHD6, CHEK1, CIAO1, CLASP2, CLCC1, CLPB, CLPX, CLUH, CMPK1, CNOT12, CNOT7, CNP, CNPY2, CNPY3, COA7, COL1A1, COL1A2, COL2A1, COL6A1, COL6A3, COLGALT1, COMT, COPB1, COPE, COQ3, COQ5, COTL1, COX17, COX6B1, COX7A1, CPQ, CPS1, CPT2, CRAT, CRYZ, CTSB, CTSD, CTSH, CTSZ, CUEDC2, CWC15, CYB5R1, CYGB, CYP7B1, CYRIA, D2HGDH, DAB2, DAP3, DCXR, DDA1, DDRGK1, DDX21, DDX24, DDX28, DDX3X, DDX52, DECR2, DHCR24, DHFR, DHODH, DHX29, DICER1, DIP2B, DLST, DMAC1, DMAC2, DNAJB11, DNAJC1, DNAJC2, DNAJC3, DNMT1, DNMT3B, DOCK7, DPM1, DYNLT1, DYRK1A, EARS2, ECE1, ECHDC1, ECHDC2, ECHDC3, EDEM3, EEPD1, EHBP1, EHBP1L1, EHD3, EIF2A, EIF2B2, EIF3K, EIF4B, EIF4E2, EIF4G1, ELF2, ELOB, ELOC, EMD, ENG, ENOSF1, EPB41L2, EPB41L3, EPC1, EPHX1, EPN1, ERAL1, ERCC6L, ERGIC1, ERGIC2, ERGIC3, ERO1B, ERP29, ERP44, ETFB, ETFDH, FAHD1, FAM162A, FAM20B, FASTKD1, FASTKD4, FBP1, FCHO2, FDX2, FDXR, FERMT2, FH, FIGNL1, FKBP11, FKBP8, FMO5, FN1, FNBP1L, FTL, FYCO1, G3BP1, G3BP2, GAMT, GANAB, GATC, GATM, GCC2, GCSH, GFM1, GFPT1, GGA1, GGA2, GGH, GGT1, GLG1, GLRX5, GLUL, GNB4, GNPAT, GOLGA5, GOLGB1, GOLT1B, GORAB, GORASP2, GPATCH4, GPX1, GRB10, GRHPR, GRPEL1, GRSF1, GSTK1, GSTM3, HADHA, HADHB, HAGH, HAUS1, HAUS6, HAX1, HBE1, HBZ, HDLBP, HEATR3, HEBP1, HEXIM1, HIF1AN, HIGD2A, HMGCS2, HMOX1, HNRNPF, HSD17B12, HSDL1, HSP90B1, HSPA14, HSPA5, HSPG2, HYCC1, IBA57, ICAM1, IDE, IDH1, IGF2BP1, IGF2BP3, IGSF1, IKBKG, IMPDH2, IPO4, IPO8, ISCA1, ISCU, ISG15, ITGA4, ITGA5, ITGB1, JPT1, JUP, KDM6A, KIAA1217, KIAA2013, KIF22, KIF2C, KIF4A, KIF5B, KIFBP, KIFC1, KLC4, KMT5C, KNG1, KPNA1, KPNA3, KPNA6, KRT18, L3HYPDH, LACTB2, LARP4B, LBR, LCLAT1, LGALS3BP, LGMN, LIG1, LILRB5, LIMA1, LIN7C, LMAN1, LMNA, LONP1, LONP2, LPCAT1, LRPAP1, LSG1, LTN1, LUC7L, LYRM7, M6PR, MAL2, MANF, MAOA, MAP4K4, MAPK8, MAT1A, MCAT, MCFD2, ME1, MED24, METTL1, MFN1, MFN2, MGME1, MGST1, MIA2, MIA3, MINPP1, MKI67, MKLN1, MLEC, MLYCD, MMAA, MMRN2, MND1, MRC1, MRPL15, MRPL19, MRPL20, MRPL21, MRPL22, MRPL23, MRPL27, MRPL28, MRPL32, MRPL37, MRPL4, MRPL40, MRPL42, MRPL44, MRPL45, MRPL49, MRPL55, MRPS10, MRPS12, MRPS14, MRPS16, MRPS18A, MRPS18B, MRPS22, MRPS23, MRPS24, MRPS25, MRPS27, MRPS30, MRPS31, MRPS35, MRPS5, MRPS7, MSMO1, MSRB2, MT-CO2, MT-CO3, MT-ND5, MTCH2, MTG2, MTHFD1L, MTHFD2, MTPAP, MTX2, MTX3, MX1, MYL4, N4BP2, NACA2, NADK2, NAGLU, NBAS, NCAPD2, NCAPD3, NCAPG, NCBP2AS2, NCBP3, NCEH1, NCLN, NCOA3, NDUFA11, NDUFAB1, NDUFB4, NDUFB6, NDUFC2, NDUFS2, NDUFS6, NDUFS7, NDUFS8, NEK6, NENF, NES, NFS1, NLN, NOL11, NOL4L, NOM1, NOP16, NOP53, NOSIP, NSDHL, NSMCE3, NT5E, NUBP1, NUCB1, NUDCD2, NUDT6, NUDT9, NUFIP1, NUP58, OAT, OBSCN, OCIAD1, ODR4, OGFOD1, OGFOD3, OMA1, ORMDL2, ORMDL3, OSBPL11, OSTF1, OVCA2, OXSM, P2RX4, P3H1, P4HA1, P4HB, PABPC1, PABPC1L2B, PABPC4, PACC1, PACSIN3, PAG1, PALM2AKAP2, PALS2, PC, PCCB, PCM1, PDE12, PDHB, PDHX, PECR, PES1, PGM3, PHB1, PHKB, PHYH, PICALM, PIEZO1, PIK3AP1, PIK3C3, PINX1, PIP5K1C, PIR, PKP2, PLA2G15, PLBD2, PLCB3, PLOD1, PMPCA, PMPCB, PNKD, POFUT1, POFUT2, POGLUT3, POLA1, POLA2, POLE, POLE2, PON2, POR, PPIB, PPIF, PPIG, PPOX, PRDX4, PRDX5, PRIM2, PRKCD, PRKCSH, PRORP, PRR5, PRRC2B, PSEN1, PSMC1, PSMD6, PSMG1, PTCD3, PTGES2, PTGIS, PTRHD1, PUM2, PUS1, PXDN, PXK, PYCR2, PYGM, R3HCC1L, RAB10, RAB12, RAB18, RAB32, RAB35, RAB8A, RAD51AP1, RAP2B, RARS2, RB1, RB1CC1, RBM12B, RBM34, RBM4, RCN2, RDH11, REEP5, RER1, RETREG3, RFC2, RFC4, RHOT2, RIF1, RIOK1, RMDN1, RMDN3, RNF121, RNF126, RNF170, RNF220, ROMO1, RPL10A, RPL15, RPL28, RPL4, RPL7, RPN1, RPN2, RPS12, RPS15, RPS17, RPS19, RPS29, RPS3A, RPS4Y1, RPS6KA1, RRM1, RRP12, RRP36, RTN4IP1, RXRA, SAMHD1, SCAMP1, SCAMP3, SCAMP4, SCCPDH, SCO2, SCP2, SCPEP1, SDHA, SDHB, SDR39U1, SEC16A, SEC24A, SEC24D, SEC61A1, SEC61B, SEC61G, SEC62, SEL1L, SELENBP1, SELENOF, SELENOO, SERPINA1, SERPING1, SH3GL1, SHMT2, SHOC2, SLBP, SLC12A7, SLC1A4, SLC1A5, SLC25A10, SLC25A17, SLC25A3, SLC25A6, SLC27A2, SLC27A3, SLC27A4, SLC29A1, SLC33A1, SLC35B2, SLC35D1, SLC39A11, SLC39A14, SLC3A2, SLC43A1, SLC9A6, SLC9A9, SLIRP, SMC4, SNTB1, SNU13, SNX17, SNX18, SNX5, SNX6, SNX8, SORT1, SPC24, SPG7, SPNS1, SPOUT1, SQLE, SQSTM1, SRGAP2, SRPK1, SRPRB, SRSF5, SSNA1, SSR1, SSR3, SSR4, STAB1, STAB2, STAU2, STRAP, STT3A, STX12, STX18, STX8, SULT1A1, SUOX, SURF6, SYAP1, SZRD1, TACO1, TAF9, TATDN3, TBC1D10B, TBC1D22A, TBC1D2B, TBL2, TCF25, TDP2, TDRKH, TECR, TESC, TEX264, TF, TFB1M, TFRC, TGM2, TGOLN2, THEM6, THOC7, TIGAR, TIMELESS, TIMM10B, TIMM29, TIMM44, TIMM50, TM9SF3, TM9SF4, TMED2, TMED4, TMED9, TMEM106B, TMEM11, TMEM126A, TMEM161A, TMEM165, TMEM192, TMEM209, TMEM214, TMEM256, TMEM259, TMEM41B, TNIP1, TOMM40, TONSL, TOP2A, TOR1A, TOR1AIP2, TPCN1, TRAM1, TRAP1, TRIM13, TRMT10C, TRMT2A, TSC2, TSFM, TSR1, TTR, TUBB3, TUFM, TWF1, TXNDC5, TXNRD2, UBAC2, UBAP2, UBAP2L, UBE2C, UBE2T, UBR2, UFL1, UFSP2, UGT2B4, UHRF1, UHRF2, UMPS, UQCR10, USP10, USP16, UTP18, VAV2, VDAC1, VPS37A, VPS41, VRK2, VTI1A, VTN, VWA8, WDHD1, WDR41, WDR7, WFS1, XPNPEP3, YBX1, YME1L1, YRDC, YTHDC2, ZC3HAV1, ZEB2, ZFP36L2, ZFYVE16, ZNF444, ZNF687, ZNHIT6, ZNRD2, ZW10
